Source: Rummagene, which extracts columns of genes from supplementary tables. Genes are given as human symbols even where the study used another organism, and not in the table's order.

Genes (137): CACHD1, FHL1, SGCE, ALDH1A1, HSD3B2, VCAM1, SPHKAP, HAAO, CFL2, CZIB, BLOC1S1, FBLN5, ACADL, CAVIN2, FABP4, FMOD, CYP11A1, PRKG1, CNRIP1, ATP8B3, CD34, RFTN2, STK39, CDKN2C, OGN, PPP2CB, MGARP, GREB1, TRIM36, PRKAR2B, DCN, HS6ST2, MAOB, FZD7, GSTA1, SERF2, REEP6, CD36, NT5E, HLA-B, CAV1, OLFML1, SERPINE2, NCAM1, GRAMD1B, COL5A2, ABCA6, HLA-DRB1, STX2, CRYGD, GJA1, C6orf120, FHL2, MOB3B, PODN, EMP2, MOCS2, GSTM3, RASGRF2, GANC, GSTT1, COL15A1, DHCR24, FXYD1, ANXA5, MYADM, ASPN, WNT2B, INHA, AGT, MTTP, TTC38, HSD11B1, ADH5, GPX3, FGF2, CENPE, STAR, RBP1, SOD1, PGM5, HSPB8, FDX1, FDXR, CES1, LIX1L, SCARB1, PLCD1, LUM, BDH2, AKR1C1, OLFML3, RAB8B, PEBP1, UBE2B, PLCXD3, BASP1, ANXA6, AADAC, ABI3BP, CHL1, POFUT4, DPP4, LSAMP, ANTXR2, NEFM, MAPK7, HLA-A, MAMDC2, CDH5, GATM, CHKB, DNAAF1, ADH1B, FBN1, APOA2, EHD2, CAVIN3, SDC2, ACAT2, CACNA2D1, CYP19A1, SERPINC1, CDH11, LDLR, SLC47A1, PWWP3B, PHPT1, CAVIN1, CAV2, PRELP, PRNP, SCAP, CMBL, VIM, AKAP12, NLRX1
Column: 41598_2017_6472_MOESM2_ESM.xls-Sheet1-Unnamed_2
Caption: ratio cut-off of 2-fold, 190 up-regulated proteins (Table S1) and 137 down-regulated proteins (Table **S2**)  Table S2

Genes (188): TIMCC, DSG2, DARS2, TJP3, SERPINB2, PAX8, EPS8L1, MTG2, HM13, VTN, TMCO1, INCENP, CCN1, MRPS6, LRRC59, SPON1, AHNAK2, CKAP2, SOX11, F11R, PNPLA4, LTF, OGDHL, ASS1, CAMP, CLMN, CCN2, GALNT3, CRABP2, GLDC, KRT15, TRMT6, HID1, ISG15, IGSF9, CRP, HLA-DRB4, NECTIN4, RBM28, BDH1, SLC16A3, EPCAM, FABP6, HSPE1, SLC2A1, MRPS35, TRIP13, SAA1, DSP, PALM3, ALDH18A1, DMTN, MRPS5, DLGAP5, IKBIP, UHRF1, SLC25A5, BZW2, UTP3, PKP3, HMGN3, HOOK1, SOX17, RHPN2, ITGB8, H1-3, CYCS, MSLN, IGF2BP1, DEFA3, ITGA2B, SFN, TGM1, TOP2A, THSD4, KPNA2, FAM241B, SHMT2, TKTL1, CT45A2, DSC2, ST14, PLEKHA6, ATF7IP, MAP7D2, CRIP1, TRIM29, STRA6, CTAG1A, GPD2, NDC80, MUC16, SLIRP, SLPI, CRABP1, CDH6, BAIAP2L1, CD9, LAMC2, LAD1, VAMP8, NOLC1, FCN1, AIFM1, FGA, GTPBP3, PARP1, EMX2, SLC4A2, CTNNA2, PRSS8, RRP15, UTP14A, MUC1, GPRC5A, PTBP2, EPS8L2, CLDN3, PSAT1, NCAPH, C19orf33, EPPK1, WDHD1, NSD2, LY75, SPINT1, DDX21, H1-5, CHAF1B, CRIP2, SMPDL3B, ASRGL1, LIG1, MINDY4, CGN, P4HA2, SDHAF2, CDK1, CXADR, CLIC5, S100A4, HMGA1, DTX3L, H3C1, COX7A2L, RBMXL1, CSNK1D, TRMT10C, NLRP2, MMP9, ARID5B, PACSIN1, SMC2, KDM2A, PNMA3, SCEL, OCIAD2, TPD52, S100A9, ZC3H15, SUSD2, KIF5C, CLDN6, PIGR, SLC27A2, SGPL1, C1orf116, NOL4, SPINT2, S100A8, PTGS1, GALNT6, MTHFD2, MKI67, SCML2, SLC34A2, CBS, F5, FOLR1, STON2, ANXA3, BCAM, FSD1L, ERICH5, NUP210, NOP14, RRBP1, HMGA2
Column: 41598_2017_6472_MOESM1_ESM.xls-Sheet2-Unnamed_2
Caption: LC-MS/MS analysis. Using a differential expression ratio cut-off of 2-fold, 190 up-regulated proteins (Table **S1**)  Table S1

Paper: PMC5526859
